Paper: PMC9886283 (part 139 of 238)
Gene lists read by software from the paper's tables and supplementary files (Rummagene). Names were converted to human gene symbols, whatever the organism studied; row order is not kept.

Column: Table1.XLSX-target_module_dn_symbol-Unnamed_95
Caption: Click here for additional data file
Genes (2442): A2M AATF ABCA3 ABCA5 ABCA6 ABCC3 ABCC8 ABCE1 ABCG2 ABCG4 ABHD10 ABI3BP ABITRAM ACACA ACAD10 ACADVL ACAN ACAP1 ACAT1 ACD ACE ACKR1 ACLY ACOT8 ACOX2 ACP1 ACP6 ACSL3 ACTB ACTL6B ACTN1 ACTR5 ACVR1B ACVRL1 ACYP2 ADA ADAM10 ADAM9 ADAMTSL3 ADAMTSL4 ADAP2 ADARB2 ADCY3 ADCY7 ADGRB3 ADGRE5 ADGRF5 ADGRG1 ADGRL4 ADH1B ADH5 ADIRF ADM ADM2 ADO ADORA3 ADPRH ADRA2C ADSS2 AFG3L2 AFTPH AGFG2 AGL AGO1 AGPAT2 AGTPBP1 AHCY AHI1 AIDA AIMP1 AIMP2 AKAP5 AKIP1 AKR1A1 AKR1B1 AKR1C3 ALDH1A2 ALDH3B1 ALDOA ALG12 ALG5 ALG6 ALG8 ALOX5 ALOXE3 ALPL AMD1 AMOTL2 ANAPC10 ANAPC13 ANAPC5 ANKMY1 ANP32A ANP32B ANP32E ANTKMT ANXA10 ANXA11 ANXA2 ANXA5 ANXA7 AOC2 AOC3 AOPEP AP1B1 AP1G2 AP1M2 AP2M1 AP3B2 AP4S1 APBA3 APBB3 APEX1 APIP APOBEC3G APP APPBP2 APRT AR ARB2A AREL1 ARF1 ARF5 ARFIP2 ARHGAP1 ARHGAP19 ARHGAP24 ARHGAP29 ARHGEF10 ARHGEF15 ARHGEF40 ARL2 ARL3 ARL4C ARL6IP1 ARL6IP4 ARL8B ARMC1 ARMC9 ARMCX1 ARMCX4 ARNT2 ARPC1B ARPC5 ARPC5L ARPP19 ARSB ART4 ASAP1 ASAP3 ASB8 ASB9 ASCC3 ASF1B ASIC2 ASPM ATAD2 ATF1 ATF4 ATF7IP2 ATG2A ATG3 ATG4B ATM ATMIN ATP11B ATP1B1 ATP1B3 ATP5F1A ATP5F1D ATP5IF1 ATP5MC2 ATP5ME ATP5MJ ATP5PD ATP5PF ATP6V0B ATP6V0E1 ATP6V0E2 ATP6V1C1 ATP6V1D ATP6V1E1 ATP7A ATP8B4 ATPAF2 ATRAID ATRX AUP1 AURKA AURKB AVEN AXL AZGP1 AZI2 B2M B3GALNT1 B3GAT3 B4GALT5 BACH2 BAG1 BAG5 BAP1 BBIP1 BBS10 BCCIP BCHE BCL2L11 BCL2L13 BCL2L14 BCL3 BCL6 BCL7B BCL9 BDNF BECN1 BEGAIN BEX1 BEX4 BFSP1 BGN BHMT2 BICRA BIN1 BIN3 BIRC2 BIRC5 BLCAP BLM BLTP2 BMERB1 BMS1 BNC2 BOP1 BPGM BRCA1 BRD3 BRPF1 BRSK2 BST1 BTG2 BTN3A1 BTRC BUD23 BYSL BZW1 C11orf58 C11orf68 C14orf93 C17orf75 C19orf53 C1GALT1 C1GALT1C1 C1QB C1QBP C1S C2CD3 C2orf42 C3AR1 C9orf40 CA6 CAB39L CABP1 CACNA1C CACNA1I CACNA2D1 CACNA2D2 CACNG3 CAD CADM3 CADM4 CALM3 CAMKV CAMP CAMSAP2 CANT1 CAP1 CAPN11 CAPN2 CAPN6 CAPRIN2 CAPZA1 CAPZA2 CARD8 CARTPT CASC3 CASD1 CASK CASP10 CAST CAV1 CBFA2T3 CBFB CBX5 CCDC177 CCDC181 CCDC69 CCDC85B CCHCR1 CCL8 CCN2 CCNA1 CCNA2 CCNB1IP1 CCNC CCND1 CCND3 CCNE1 CCNF CCNH CCNI CCR4 CCR5 CCRL2 CCSER2 CCT3 CCT5 CCT6A CCT7 CD151 CD1E CD247 CD300C CD320 CD34 CD44 CD81 CDC123 CDC20 CDC25B CDC42EP3 CDC45 CDC50A CDC6 CDC73 CDCA3 CDCA4 CDCA8 CDH5 CDH8 CDIPT CDK1 CDK11A CDK14 CDK18 CDK19 CDK20 CDK3 CDK4 CDK5RAP3 CDKL2 CDKN1A CDKN3 CDON CDV3 CEBPB CELSR1 CEMIP2 CENPA CENPB CENPF CENPM CENPO CEP104 CEP162 CEP170 CEP290 CEP295 CEP350 CEP68 CFAP44 CFH CGREF1 CHAF1A CHAF1B CHD1 CHD5 CHEK2 CHI3L1 CHM CHMP2A CHMP2B CHMP4A CHST11 CHST7 CHST8 CHSY1 CIDEA CISH CITED1 CKS1B CLCN2 CLCN5 CLCN6 CLDN10 CLDN15 CLDN7 CLEC16A CLEC2B CLEC2D CLEC4A CLEC5A CLEC7A CLIC2 CLIC3 CLIC4 CLK4 CLN3 CLPP CLPTM1 CLSTN1 CLTB CLUL1 CMC2 CMPK1 CNBP CNDP2 CNIH4 CNKSR1 CNNM2 CNOT1 CNOT7 CNOT9 CNPY2 CNR2 CNTN1 CNTNAP1 COA1 COA3 COASY COCH COIL COL13A1 COL4A1 COL4A2 COL4A5 COLEC12 COLGALT1 COLQ COMMD3 COMMD8 COMT COPB2 COPG1 COPS2 COPS3 COPS4 COPS6 COPS7A COPZ1 COQ2 COQ6 COQ8A CORIN CORO1C CORT COTL1 COX16 COX4I1 COX6C COX8A CPE CPLANE1 CPNE6 CPSF1 CPSF4 CPT1A CRABP1 CRIM1 CRK CRMP1 CRTAP CRYL1 CSDE1 CSF1 CSF1R CSF2RB CSF3 CSK CSNK1G1 CST3 CTDNEP1 CTH CTLA4 CTNND1 CTNS CTPS1 CTSA CUBN CUL2 CUL5 CUL7 CUTA CXADR CXCL14 CXCL2 CXCL3 CXCR2 CXCR3 CYB5A CYBA CYBB CYBC1 CYCS CYP11A1 CYP27A1 CYP2D6 CYP2J2 CYP46A1 CYP4F11 CYP4F12 CYTIP DAAM1 DAAM2 DAG1 DAGLA DAP DAP3 DAPP1 DBF4 DBF4B DCAF1 DCAF16 DCK DCLK2 DCLRE1A DCTN1 DCTN2 DCTPP1 DCUN1D2 DCXR DDB2 DDHD2 DDIT4 DDR1 DDX25 DDX27 DDX39A DDX42 DDX46 DDX50 DEK DENND1B DENND2A DEPTOR DES DFFA DGAT1 DGCR2 DGKG DHCR24 DHRS11 DHRS12 DHRS7 DHX15 DHX38 DIAPH1 DIAPH2 DIMT1 DIO1 DKC1 DKK1 DLAT DLD DLEC1 DMAC2 DNA2 DNAI7 DNAJA3 DNAJB1 DNAJB14 DNAJB5 DNAJC10 DNAJC12 DNAJC2 DNAJC22 DNAJC28 DNAJC3 DNAJC7 DNAJC8 DNAJC9 DNM1L DNMT3A DNMT3B DOCK3 DOCK4 DOK1 DOK3 DOLK DPAGT1 DPH2 DPM1 DPM2 DPM3 DPY19L1 DPYSL2 DRAP1 DRC3 DRG1 DSCC1 DSE DSG3 DTL DUS1L DUSP10 DUSP11 DUSP3 DUSP7 DUT DVL3 DYM DYNC1I2 DYNLL1 DYNLRB1 DYRK3 DYRK4 E2F6 EBNA1BP2 EBP ECD ECHDC2 ECHS1 ECI2 ECT2 EDA EDEM1 EDEM2 EDNRA EDRF1 EED EEF1A1 EEF1AKMT3 EEF1D EEF1E1 EFCAB11 EFEMP2 EFHD1 EFHD2 EGFL7 EHD1 EHD2 EHD4 EHMT1 EHMT2 EIF1 EIF1AX EIF2AK1 EIF2B1 EIF2B3 EIF2S2 EIF3D EIF3F EIF4A1 EIF4A3 EIF4B EIF4E EIF4G3 EIF4H EIF5 ELAC2 ELAVL1 ELAVL3 ELAVL4 ELF5 ELK3 ELL2 ELMO3 ELOA ELOB ELOVL2 ELOVL6 EMC8 EMD EMILIN1 EML1 EMP1 EMP3 ENAH ENO1 ENO2 ENTPD1 ENTREP3 EPB41L1 EPB41L2 EPB41L3 EPB41L4A EPB41L5 EPHA1 EPHB6 EPRS1 EPS8L1 ERBB2 ERC1 ERICH1 ERN1 ESM1 ESPL1 ESRRA ETAA1 ETFA ETFB ETFDH ETHE1 ETV3 ETV5 EVC EVL EWSR1 EXO1 EXOSC10 EXOSC7 EXOSC8 EXOSC9 EXPH5 EXT1 EXTL1 EYA2 EYA3 EZH2 F3 FABP3 FABP5 FAM111A FAM114A1 FAM117A FAM131B FAM168B FAM216A FAM32A FAM3C FAM53B FANCI FAP FARP1 FASTK FASTKD2 FASTKD4 FAU FBLN2 FBXL18 FBXL4 FBXO5 FBXO9 FCHO1 FCN3 FCRL2 FDPS FDX1 FEN1 FEZF2 FGF13 FGF2 FGF5 FGL2 FHL2 FIBP FILIP1L FIS1 FJX1 FKBP10 FKBP14 FKBP1A FKBP3 FKBP4 FLNC FLOT1 FLOT2 FLT4 FN1 FN3KRP FOSL1 FOXA1 FOXF2 FOXN1 FOXN3 FOXO3 FPR3 FRZB FTH1 FTSJ1 FUS FUT8 FUZ FXR2 FYN FZD2 FZD9 GAB1 GAB2 GABBR2 GABRA4 GABRB1 GABRG3 GADD45A GAGE1 GALE GALK2 GALNT1 GALNT3 GALNT6 GAMT GAP43 GAS6 GAS7 GBE1 GCAT GCDH GCKR GCLM GDAP1L1 GDF15 GDI2 GEMIN2 GEMIN4 GET1 GFPT1 GFPT2 GFRA2 GFUS GGCT GGCX GGNBP2 GGT5 GINS4 GJA1 GJA5 GJC2 GK3 GLOD4 GLRX GLRX2 GMDS GNAI3 GNB1 GNE GNG10 GNG12 GNG13 GNG4 GNPAT GNPDA1 GNRH1 GOLGA4 GON4L GOT1 GPALPP1 GPATCH3 GPATCH8 GPD1L GPR132 GPR161 GPR162 GPR176 GPR3 GPR39 GPR85 GPR87 GPRASP3 GPS1 GPSM2 GPX1 GPX7 GRAMD2B GRB7 GREB1L GRIA1 GRIK1 GRK3 GRM1 GSAP GSDMB GSPT1 GSTK1 GTF2A2 GTF2B GTF2H1 GTF2H4 GTPBP1 GTPBP2 GTSE1 GUCY1A1 GYG1 H2AZ1 H2BC12 H2BC5 H2BC9 HACD3 HADH HADHB HAGH HAPLN2 HARS2 HAT1 HAUS4 HAUS5 HBP1 HCFC1R1 HCN2 HDAC1 HDAC3 HDAC5 HDAC6 HDDC2 HEATR3 HECA HEG1 HEMK1 HERC3 HERC5 HES2 HGD HGH1 HHEX HIBCH HINFP HK1 HK3 HLA-B HLA-DMB HLA-DOA HLA-DQB2 HLA-E HLTF HMG20B HMGA2 HMGB1 HMGB2 HMGCS1 HMGN1 HMGN3 HMGXB4 HMMR HNRNPA1 HNRNPA2B1 HNRNPAB HNRNPC HNRNPF HNRNPH3 HNRNPR HNRNPU HNRNPUL1 HOMER1 HOMER3 HOXD3 HPCAL4 HPF1 HPGD HPN HPR HPRT1 HPSE2 HR HRAS HRH1 HRH3 HS2ST1 HSBP1 HSD17B10 HSD17B3 HSD17B8 HSP90AA1 HSP90B1 HSPA14 HSPA6 HSPA8 HSPA9 HSPB7 HSPB8 HSPBAP1 HSPD1 HSPE1 HTATSF1 HTR1E HTR2A IARS2 IBTK ICAM3 ICMT ICOSLG ID1 ID4 IDH2 IDH3A IDH3B IDUA IER3 IFI16 IFNAR1 IFNGR1 IFRD2 IFT140 IFT46 IFT74 IFT81 IGF2BP2 IGFBP2 IGFBP4 IGFBP6 IGSF9B IK IKZF2 IL10RA IL13RA2 IL17RC IL18R1 IL18RAP IL24 IL36RN IL3RA IL4R ILK ILKAP IMMT IMPA2 IMPDH2 INA INPP1 INPP5E INSIG1 INSM1 INTS12 IP6K2 IPO13 IPO7 IPO9 IQCB1 IQCE IQSEC1 IQSEC2 IQSEC3 ISCU IST1 ISYNA1 ITFG1 ITGA2 ITGA3 ITGB1BP2 ITGB3BP ITIH3 ITM2A ITPKA IVNS1ABP JAG1 JAKMIP2 JMJD1C JPH2 JPT1 JUN JUND KALRN KAT2A KAT6A KAT7 KATNIP KCMF1 KCNA1 KCNAB3 KCNH2 KCNH6 KCNJ2 KCNJ3 KCTD15 KCTD5 KDELR2 KDELR3 KDM2A KDM4B KDM6B KDM8 KDR KERA KHDC4 KHDRBS1 KIAA0319 KIF11 KIF14 KIF15 KIF18B KIF1C KIF20A KIF22 KIF23 KIF2A KIF2C KIF4A KIFAP3 KIRREL1 KLF11 KLF2 KLHDC3 KLHL20 KLHL29 KLK1 KLK10 KLK7 KLRG1 KMT2B KMT5A KNL1 KNTC1 KPNA2 KPNA4 KPNB1 KPTN KRAS KRI1 KRT10 KRT14 KRT31 KRT6A KRT8 L3MBTL1 LAMA2 LAMB4 LAMC1 LAMP1 LAMTOR2 LANCL1 LAP3 LAPTM5 LARP4 LASP1 LBR LCOR LCP1 LDB2 LDHA LDHB LGALS1 LGALSL LHPP LIG1 LILRA3 LILRA4 LILRA5 LILRB2 LIMK1 LIMS1 LIN37 LIPA LMO3 LPCAT1 LPGAT1 LPXN LRIG2 LRP10 LRP6 LRPAP1 LRPPRC LRRC14 LRRC2 LRRC23 LRRC49 LSM12 LSM2 LSM3 LSM4 LSM5 LSM7 LSP1 LST1 LTBP4 LTN1 LUC7L2 LXN LY6D LYPD3 LYPLA1 LZTFL1 LZTS3 M6PR MACROD1 MACROH2A2 MAD2L1 MADCAM1 MAEA MAG MAGI2 MAK MALL MALT1 MAN2A2 MAN2C1 MAP2K2 MAP2K7 MAPK14 MAPK6 MAPK8 MAPK8IP2 MAPK9 MAPKAPK2 MAPRE3 MARCKS MARCKSL1 MARK1 MAT2A MBIP MBNL1 MBOAT7 MBTD1 MBTPS1 MCAT MCCC2 MCF2 MCM2 MCM3 MCM5 MCM6 MCOLN3 MCUR1 MDH1 ME1 MEA1 MED1 MED28 MED4 MED9 MELK METTL5 MFAP3 MFGE8 MFN1 MFN2 MFNG MGAT4C MGP MGST2 MIA3 MICALL1 MICU1 MICU2 MID1IP1 MID2 MIF MINDY2 MIS18A MKNK1 MKRN2 MLEC MLLT11 MLPH MLST8 MMD MMP16 MMP2 MMP28 MMP3 MMS19 MNMIP1 MOAP1 MOB1A MOCS1 MOG MOSPD2 MOSPD3 MOXD1 MPHOSPH10 MPZL1 MRPL13 MRPL16 MRPL17 MRPL20 MRPL23 MRPL24 MRPL33 MRPL34 MRPL35 MRPL39 MRPL58 MRPS10 MRPS15 MRPS16 MRPS28 MRPS30 MRPS34 MRPS35 MRPS7 MRTO4 MSL2 MSN MSR1 MSRB2 MSX1 MTAP MTCH1 MTCH2 MTERF4 MTFR1 MTHFD1 MTIF2 MTOR MTPAP MTUS2 MUL1 MUS81 MXI1 MXRA5 MYBL1 MYBL2 MYBPH MYCBP MYD88 MYDGF MYL4 MYO16 MYO5A N4BP3 NAA15 NAA50 NACA NAE1 NAGA NAGPA NAIP NALF2 NAP1L1 NAPG NAV3 NBAS NCAM1 NCAN NCAPD3 NCAPG2 NCAPH NCBP1 NCOA3 NCOR2 NCR3 NCS1 NCSTN NDOR1 NDRG3 NDST3 NDUFA9 NDUFAB1 NDUFAF3 NDUFB1 NDUFB11 NDUFB3 NDUFC1 NDUFS1 NECAB2 NECAP1 NEDD9 NEIL3 NEMF NENF NEO1 NET1 NETO2 NEU3 NEUROD2 NF1 NF2 NFKBIE NFS1 NFU1 NFYC NHERF2 NIF3L1 NIN NINJ2 NIPA2 NIPAL3 NIPSNAP1 NIPSNAP2 NISCH NIT2 NKIRAS2 NLE1 NLRP1 NMD3 NME4 NME5 NMI NMT1 NNAT NOC3L NOD1 NOL9 NOLC1 NOP56 NOSIP NPC2 NPDC1 NPEPL1 NPM1 NPRL3 NPY NPY1R NR3C2 NR5A2 NRDC NRDE2 NRG2 NRIP1 NRL NRP2 NRSN2 NSA2 NSD2 NSMF NT5DC2 NT5E NUCB2 NUCKS1 NUCLEOLIN NUDCD3 NUDT1 NUDT9 NUP155 NUP160 NUP188 NUP54 NUP62 NUP85 NUSAP1 NVL NXF1 OARD1 OAZ1 OAZ2 ODR4 OGT OPN3 OPRL1 OPTN OR10H3 ORAI3 ORC2 ORC6 OSBP OSBPL10 OSBPL9 OSER1 OTUD3 OTUD4 OXSM P2RX1 P2RX7 PACC1 PAFAH1B1 PAFAH1B3 PAFAH2 PAICS PAIP1 PAIP2B PAK1IP1 PAK3 PAK4 PAK5 PAOX PARG PARK7 PARM1 PARN PARP11 PARP2 PATJ PAX3 PBRM1 PCCB PCDH12 PCDHA9 PCDHB11 PCDHGA3 PCGF1 PCGF2 PCGF3 PCK2 PCLAF PCM1 PCNA PCNP PCSK1 PCSK1N PCTP PCYOX1L PCYT1A PDCD6 PDCD6IP PDE1C PDE3B PDE4A PDE4D PDE4DIP PDE5A PDE7B PDE8B PDE9A PDGFB PDGFRB PDHX PDIA5 PDK1 PDLIM2 PDPR PDS5A PDSS2 PDZD8 PEBP1 PEF1 PEG3 PELI1 PEPD PEX10 PEX11A PEX2 PFAS PFDN4 PFKFB2 PFKP PFN1 PGAM1 PGD PGM1 PGM3 PGM5 PGPEP1 PGRMC1 PHACTR4 PHC2 PHC3 PHF10 PHF20L1 PHF24 PHKA2 PHKG1 PHTF2 PHYH PIAS2 PIGF PIGG PIGK PIGT PIK3C2G PIK3CA PIN1 PIP4K2B PITPNA PITPNM1 PITRM1 PITX1 PJA2 PKM PKMYT1 PLA2G15 PLA2G3 PLA2G4A PLA2G6 PLAC8 PLAGL1 PLCG1 PLCH1 PLCH2 PLD2 PLEKHA1 PLEKHA6 PLEKHG6 PLEKHH3 PLEKHM1 PLEKHO2 PLGRKT PLIN3 PLK1 PLLP PLOD1 PLOD3 PLPP2 PLPP3 PLVAP PMM1 PMM2 PMPCA PMPCB PNISR PNMA2 PNP PNRC1 POLA2 POLE POLG2 POLR1F POLR2A POLR2B POLR2D POLR2F POLR2I POLR2L POLR3C POLR3D POMP PON2 POP4 POP5 POU2F2 POU3F1 POU3F3 POU6F1 PPA1 PPA2 PPAT PPIA PPIC PPID PPIE PPIH PPM1F PPM1G PPP1CA PPP1CB PPP1R11 PPP1R12A PPP1R17 PPP1R26 PPP1R37 PPP2R3B PPP2R3C PPP2R5A PPP4R1 PPP4R2 PPP5C PPWD1 PQBP1 PRC1 PRDM1 PRDX1 PRDX4 PRKAA2 PRKAG1 PRKAR1A PRKAR2A PRKCI PRKCZ PRKG1 PRKRA PRMT1 PRMT7 PROM1 PRPF18 PRPF3 PRPF4 PRPF8 PRPS1 PRR36 PRR7 PRSS16 PRSS23 PSAT1 PSEN2 PSMA4 PSMA7 PSMB3 PSMB4 PSMB5 PSMB6 PSMB7 PSMB9 PSMC3 PSMC3IP PSMC4 PSMC6 PSMD10 PSMD11 PSMD12 PSMD2 PSMD3 PSMD4 PSMD8 PSMD9 PSME1 PSME2 PSME3 PSMG1 PSRC1 PTBP1 PTCD1 PTDSS1 PTDSS2 PTGES3 PTGS2 PTK2 PTMS PTP4A3 PTPN1 PTPN11 PTPN13 PTPN14 PTPN21 PTPN7 PTPRA PTPRF PTPRK PTPRM PTPRN PTPRO PTS PTTG1IP PUDP PUF60 PUS1 PUS7 PWP1 PYCR1 PYGL QDPR QSOX1 RAB11FIP5 RAB1B RAB25 RAB26 RAB31 RAB40C RABEPK RABGGTB RAC3 RACK1 RAD17 RAD50 RAD54B RAE1 RALA RALGPS1 RAN RANBP1 RANBP10 RANBP6 RANBP9 RAP1GDS1 RAPSN RASIP1 RASL12 RASSF4 RBBP5 RBM14 RBM15 RBM34 RBM38 RBM42 RBMX RC3H2 RCAN1 RCN1 RCN2 RCN3 RDH11 RDH5 RER1 RERGL RETREG3 RFC2 RFPL2 RGCC RGN RGP1 RGS4 RGS7 RGS9 RHBDF1 RHBDF2 RHEB RHOA RHOT2 RIC3 RIF1 RIMS2 RIN3 RING1 RIOK2 RIPK1 RIPK4 RIT1 RITA1 RLIG1 RMC1 RMDN1 RMI1 RMND5A RNASE1 RNASEH2A RNF10 RNF11 RNF114 RNF139 RNF167 RNF208 RNF220 RNF31 RNMT ROBO3 ROGDI ROR2 RPA1 RPA3 RPAP1 RPH3AL RPIA RPL10 RPL15 RPL23A RPL29 RPL30 RPL31 RPL32 RPL35A RPL36 RPL36AL RPL37 RPL4 RPL41 RPL6 RPL7A RPLP0 RPLP2 RPN1 RPRM RPS12 RPS13 RPS20 RPS21 RPS23 RPS25 RPS27 RPS27L RPS29 RPS3A RPS4X RPS4Y1 RPS6 RPS6KA2 RPS6KA3 RPS7 RPS8 RPS9 RRAD RRAGA RRAGB RRAGC RRM1 RRM2 RRP1B RRP7A RTCA RTF1 RTN3 RTRAF RUNX1 RUNX1T1 RUVBL1 RUVBL2 RWDD1 RWDD2B RXYLT1 S100A10 S100A11 S100A13 S100A6 S1PR1 S1PR5 SACM1L SACS SALL2 SAMD4B SAR1B SART1 SAT1 SBNO2 SCAF8 SCAMP3 SCAMP5 SCAND1 SCARA3 SCARF1 SCCPDH SCD SCMH1 SCN3B SCN4A SCN8A SCNM1 SCNN1B SCNN1D SCP2 SCRG1 SCRIB SCRN3 SCYL2 SDC1 SDC3 SDHB SDR39U1 SEC14L5 SEC22A SEC23A SEC23B SEC23IP SEC24A SEC61A1 SEC61G SECISBP2 SEMA4A SEMA4G SENP3 SENP7 SERBP1 SERINC3 SERPINB1 SERPINB13 SERPINH1 SERTAD2 SERTAD3 SETBP1 SF3B2 SF3B3 SF3B5 SFPQ SH2B1 SH2D1A SH2D2A SH2D3A SH3BGR SH3PXD2A SHB SHC1 SHCBP1 SHISAL1 SHLD2 SHOC2 SHOX2 SIAH2 SIL1 SIPA1L3 SIRT2 SIRT5 SIT1 SIVA1 SIX1 SKIC2 SKIC8 SKP1 SKP2 SLAMF1 SLC11A2 SLC14A2 SLC16A2 SLC16A3 SLC1A1 SLC20A1 SLC22A17 SLC22A5 SLC24A3 SLC25A11 SLC25A20 SLC25A23 SLC25A32 SLC25A36 SLC25A46 SLC27A6 SLC29A2 SLC2A6 SLC30A9 SLC31A2 SLC33A1 SLC35A1 SLC35B1 SLC35E2B SLC35H1 SLC37A4 SLC38A1 SLC38A12 SLC38A7 SLC4A4 SLC4A8 SLC6A12 SLC6A8 SLC8A1 SLC9A2 SLC9A5 SLC9A8 SLCO1A2 SLCO2B1 SLCO4A1 SLIRP SLITRK2 SLPI SMAD2 SMARCA5 SMARCC2 SMARCD2 SMARCE1 SMC2 SMC4 SMG5 SMG8 SMNDC1 SMUG1 SMYD3 SNCB SND1 SNED1 SNF8 SNRNP200 SNRNP40 SNRPA SNRPB SNRPB2 SNRPD1 SNRPE SNRPF SNRPG SNRPN SNU13 SNUPN SNX17 SNX24 SNX6 SOCS3 SORBS3 SOX10 SOX18 SOX4 SP140 SP3 SP4 SPAG5 SPAG7 SPART SPATA7 SPOCK3 SPR SPSB3 SPTAN1 SPTBN4 SPTLC1 SPTLC2 SPX SRD5A1 SREBF1 SREBF2 SRGAP2 SRGAP3 SRM SRP72 SRPK3 SRRT SRSF3 SRSF6 SRSF7 SS18L2 SSBP1 SSNA1 SSPN SSR1 SSR2 SST ST13 ST18 ST3GAL4 ST3GAL6 ST6GALNAC4 ST8SIA3 STAG1 STAG2 STAMBP STAP1 STAR STARD13 STARD5 STAT1 STAT2 STAT6 STEEP1 STIP1 STK39 STMN1 STOML1 STUB1 STX1A STX8 STXBP1 STXBP2 SUB1 SUGP2 SULT2B1 SULT4A1 SUOX SUPT16H SUPT20H SUPT4H1 SUPT7L SUPV3L1 SUZ12 SYNJ1 SYT5 SZRD1 SZT2 TAB2 TACC1 TACC3 TACO1 TAF1C TAF6 TAF9B TAGLN3 TANK TAOK2 TAOK3 TARDBP TAS2R16 TATDN2 TBC1D16 TBC1D2B TBC1D4 TBC1D5 TBC1D9B TBCA TBK1 TBKBP1 TBL3 TBP TBPL1 TBR1 TBX19 TBX5 TBX6 TCEAL2 TCEAL9 TCERG1 TCF15 TCF21 TCN1 TCN2 TCP11L1 TDP1 TDRKH TECPR2 TEDC2 TENT4A TES TET3 TEX10 TEX14 TFAM TFAP4 TFB2M TFPT TFRC THBS1 THG1L THSD7A TIAL1 TIMELESS TIMM13 TIMM22 TIMM23 TIMM50 TIMP1 TIPIN TLE1 TLE5 TLL2 TLR3 TM4SF1 TM6SF1 TM9SF2 TM9SF3 TMCO1 TMED10 TMED2 TMEM106C TMEM109 TMEM140 TMEM158 TMEM161A TMEM176A TMEM185B TMEM204 TMEM222 TMEM260 TMEM268 TMEM33 TMEM35A TMEM50B TMEM51 TMEM80 TMEM97 TMSB10 TMT1A TMX4 TNFRSF17 TNFRSF1A TNFRSF21 TNFRSF4 TNFSF10 TNFSF14 TNIP2 TNKS TNKS2 TNMD TNNI3 TNRC6B TOE1 TOM1 TOMM34 TOP2B TOPBP1 TOR1A TP53 TP53AIP1 TP53BP2 TP73 TPCN1 TPGS2 TPI1 TPSB2 TPX2 TRA2B TRAF4 TRANK1 TRAP1 TRAPPC12 TRAPPC6A TRDMT1 TREM2 TREX2 TRIAP1 TRIB2 TRIB3 TRIM13 TRIM21 TRIM24 TRIM28 TRIM32 TRIM44 TRIM68 TRIP10 TRIP11 TRIP12 TRMT112 TRMT1L TRNAU1AP TRPC4 TRPV2 TSEN34 TSKS TSKU TSLIG3A TSNAXIP1 TSPAN13 TSPAN14 TSPAN3 TSPAN4 TSPYL4 TSR1 TSR3 TTC19 TTN TTYH1 TUBA4B TUBB TUBB4B TUBB6 TUFM TUSC2 TUSC3 TUT1 TUT4 TUT7 TVP23B TWF2 TXLNA TXLNG TXNDC9 TXNRD1 TYMS U2AF2 UAP1 UBA5 UBA52 UBAC1 UBAP2 UBAP2L UBE2A UBE2G1 UBE2G2 UBE2I UBE2K UBE2L6 UBE2S UBE2V2 UBE2Z UBE3B UBE3C UBL4A UBN1 UBOX5 UBR4 UBR7 UBTD1 UBTF UBXN6 UCHL5 UCP2 UGDH UMPS UQCR10 UQCRB UQCRC1 UQCRFS1 UQCRH URB2 URM1 UROS USF2 USP1 USP12 USP21 USP22 USP25 USP3 USP9X USPL1 UST UTP18 UTP20 UTP25 UTP6 UXS1 VAMP1 VAPA VAT1 VCAM1 VCPKMT VDAC1 VDAC2 VEZF1 VHL VIL1 VIM VKORC1 VPS13D VPS26A VPS45 VPS9D1 VRK3 VTI1B WAPL WASHC4 WBP4 WDR1 WDR12 WDR3 WDR43 WDR46 WDR6 WDR70 WDR74 WDR77 WDR82 WDTC1 WFDC1 WRAP53 XBP1 XCL1 XDH XPO1 XPO4 XPO6 XYLT2 YAF2 YAP1 YEATS2 YIF1A YKT6 YME1L1 YOD1 YTHDC1 YTHDF2 YWHAE YWHAZ ZBED4 ZBED8 ZBTB22 ZBTB32 ZBTB33 ZC2HC1C ZC3H11A ZC3H13 ZC3H4 ZCCHC4 ZCWPW1 ZDHHC18 ZDHHC3 ZDHHC6 ZER1 ZFHX2 ZFP37 ZFPM2 ZFR2 ZFYVE26 ZMAT3 ZMPSTE24 ZMYM3 ZNF132 ZNF136 ZNF142 ZNF146 ZNF154 ZNF175 ZNF185 ZNF189 ZNF197 ZNF202 ZNF215 ZNF219 ZNF226 ZNF234 ZNF254 ZNF264 ZNF280D ZNF331 ZNF334 ZNF34 ZNF365 ZNF395 ZNF432 ZNF440 ZNF442 ZNF484 ZNF500 ZNF506 ZNF529 ZNF593 ZNF7 ZNF711 ZNF750 ZNF764 ZNF839 ZPR1 ZSCAN5A ZWILCH ZWINT ZYX
